Gene lists read by software from the paper's tables and supplementary files (Rummagene). Names were converted to human gene symbols, whatever the organism studied; row order is not kept.

Genes (2156): IGF1R, IFNA14, NSD2, DMRT1, TUBG2, DRC12, ZFPM1, S100A1, MAP1S, LETM1, DENND11, TAF1B, KCNQ1, GSTP1, TATDN2, TRIM33, CEP104, CEP19, SLC25A4, ZBTB42, YIF1B, GPR6, HEY1, KIF25, SPDYE3, MFAP2, FPGS, DICER1, AURKB, PTBP1, CREB3L2, GTPBP4, PSME3, GIMAP2, SFN, KDM5C, POT1, MED29, PRIMA1, REG1B, KCNE1, OR2F1, RFX1, RND2, ATXN7L3, CDC73, PDCD1LG2, GPHN, CERS3, GAL3ST2, ZDHHC18, SSX1, S100A13, WWC1, CALR, VENTX, BCOR, PAX5, ZNF140, ERCC3, SPMAP2, ADAMTSL4, VTI1A, ERCC4, ALDH3B1, FARS2, FOXO4, DDX6, LTK, EFEMP2, D2HGDH, PAMR1, LRRC4C, GOLGA8J, LARP4B, ELAC1, OXCT1, KLF3, CASP2, ATOH8, RNASEH2B, TRAPPC11, NKAIN2, SMN1, NT5C2, DDHD1, CHD1, DEFB113, FOXO3, DAXX, ESR1, SIX6, SET, PMP22, MN1, IFITM3, ZNF233, ZBTB16, HEATR3, TLN1, TSFM, ARAF, LRRN4, PI4KB, OR2M5, RLN1, TGIF1, PLIN5, DEFB126, ZBTB20, RET, IQSEC3, PCGF6, RARRES2, LCE1F, PPP2R1A, CACNA1A, S100A5, TUBB2A, WDR55, PALM, P2RY11, HCK, MUC15, CCDC43, ANKS1B, CNTD1, PTCH1, LRRC31, EXOC2, WDR87, SOX2, RANBP17, LRIG3, ATP9B, PRSS58, PDE4DIP, KCNK17, DCTD, NEU4, HES7, CIMAP1D, RELA, PRKAR1A, NINJ2, OIP5, EPHA2, IMMP2L, CHTOP, TRD, BORCS6, BHLHE22, TRABD, HMGA2, NPC2, GPSM3, CSGALNACT2, NRAS, GPRIN2, ZNF775, PBRM1, EXT1, ATP1A1, POLRMT, ATRX, TXNL4A, FBXO24, HNRNPL, CEP89, SHROOM4, PRDM1, PITRM1, CFAP97, LRRIQ3, BCHE, PPP1R12B, LPAR6, DIXDC1, SPATA31A7, TXNDC2, NAA38, TMPRSS2, RPS16, AKR1B10, ANKLE2, LRRC61, SORD, ARHGAP11B, WNK1, MACF1, XPO1, DIO2, MAPK1, DPEP2, NEFH, FHOD3, RXFP4, TBC1D23, KDM7A, POLI, FN3K, SELENBP1, ROS1, DRC4, ATF1, SLC66A2, ZBED4, CNST, MFSD2A, TMEM179, ISCA2, CREBZF, AKR1D1, SETD2, ARHGAP26, PAK2, ZMAT2, SEMA4C, STARD3NL, TNIP2, SIGIRR, TLX1, CDHR5, SCCPDH, OR5V1, GPN2, SPATA31A1, ESRP1, TPK1, MIEN1, MADCAM1, ACTR3B, NOTCH2, BMP8A, SHTN1, MRTFA, NOBOX, TFAM, CLEC5A, ACAD8, PLEKHH3, CDK12, PRSS57, KLLN, CNTNAP3, DDX5, FAU, CPT1B, FAM86B1, LCE1B, CLDN23, TRIM65, DENND6B, HOOK3, CLTC, PSIP1, HERPUD1, DCP1B, CD44, THRAP3, GSTK1, ZNF536, ELOC, ZNF516, SERF1A, LIN28A, BRCA2, NMU, NFIC, ZNF880, CDK6, ANKRD37, ATP13A2, NAALADL1, LURAP1L, MYCN, POU2AF1, ESRRA, KDSR, SLC3A2, PAOX, STX19, FH, IRF2, OR4D1, SPANXC, CRIP1, RPL10, ART5, PAFAH1B2, LYL1, INKA1, CAPN1, BIRC3, MLLT6, PDE4D, TMEM213, TARBP2, SEMG2, SAMD5, GNRH2, PMAIP1, CUL1, MYDGF, ARHGAP30, GAGE2A, ZNF292, GMEB2, NUDT14, KIAA0825, TTL, PLEKHJ1, HOXD13, FHIT, FGD1, OR2A2, SLC4A5, TSR2, RENBP, IRS4, TBCD, CRB1, TIGAR, OGFOD1, RELL2, GOLGA8R, VPS25, ATAD3C, HSD17B1, PIAS4, GTF2H2, PLAG1, TMEM94, LDB2, IGK, GRK6, RGMB, GMPS, SI, WNK4, TLR3, ZBBX, FAM86B2, RABL2B, SCO2, SAT2, CDK5, ELF4, PDYN, LSM14A, TSPAN31, GABRA6, CA9, SPTA1, GPC3, STK11, PIERCE2, OR9A2, CHIC2, OR5AR1, KCNJ13, ZBTB46, AHNAK2, HIPK2, KRTAP4-3, IFITM2, ANKRD12, C1S, AKR1C2, TRIT1, WDR37, SRSF2, NAA10, SAP30BP, SPG7, BRD4, PPARA, ASIC3, TENT5C, NUDT8, TUSC3, HERC2, KIAA0408, G6PC1, TRIP13, MAP2K4, ZNF521, USP42, KCTD16, EXT2, TSPAN19, ZNF750, ATXN1, SDCBP, AFF3, GMDS, GUCY2D, OR2M2, SLC35G2, SNX29, CLOCK, JAZF1, NBPF1, ASTN2, AARSD1, CLNS1A, CYP21A2, CD320, NUTM2A, SSH3, POLD4, TPPP, TPD52L2, TM9SF4, ANO9, DACT2, CCDC102A, CHEK2, NFIB, RLN2, ASPSCR1, SOX5, TMEM126B, GPR31, SRSF3, BRD3, IZUMO4, GTF3C6, TCF12, BTG1, GIMAP6, TOX, SBF1, ANKRD30A, EIF4A2, PREP, TMEM176B, MRPL10, ZDHHC11B, LRRN1, MAP3K11, SPINT2, IRX4, ZFP36, SPRY4, NFE2L2, CLDN22, CNOT4, FANCD2, DDAH1, ALDH2, PTPRB, LMO1, GZMM, ARHGEF10, ZNF658, TIGD3, CLTCL1, KLHL9, RNF43, PIGZ, AXIN1, UFSP2, MUC6, DBNDD1, CREB1, SNX25, IDUA, MLLT1, KRTAP10-6, WIF1, RASIP1, KCNG2, ATG2A, CEP164, PIM1, CAMTA1, BCAP29, SUPT5H, LAGE3, HUS1B, AAK1, GTF2B, EBF1, ADAD2, NIPA2, C19orf33, C7orf33, CDH1, LACTB, RNF149, CBY2, TCF3, EPAS1, CEP72, MNX1, CYP2E1, ETS2, ERICH6B, PCMTD2, IGL, STAG2, CDKN1B, SOFU1, TAFA5, WEE2, COQ2, NCOA1, SYT6, PDIA4, LRRN3, SLC26A4, TUBB3, MRPL38, OR2A42, PFDN2, CYTH3, KPNA7, UNC93A, ZNF43, UBAC1, ATE1, CD74, ZNF596, MTCP1, ADAM28, PLK5, ZNF703, CLBA1, CKAP2, FAM241A, ATM, NDUFV1, TMEM200C, ZNG1F, ZAR1, CHRFAM7A, SIRT3, SLITRK6, PAPLN, KCNK6, SIPA1L3, TAS2R43, URI1, CBL, TRIM16, BRD2, GPS2, CLCN1, RNF213, RYBP, BECN1, MVK, NAT14, PHOX2B, WAS, CDH8, HOXA11, ETV4, FANCE, CNIH4, BRD9, PTPRG, CDH12, JMJD4, CTDP1, LRP11, CSF3R, UTF1, SSX4, UCN2, MGA, PAX6, GRXCR1, CASQ2, HOXD11, BTNL9, OXA1L, RGS19, CDH3, RUNDC1, PROSER3, HDAC4, IL17REL, CCNB1IP1, TUBB2B, OR9A4, BRD1, CNTN5, NDUFB2, GNA11, TAS2R40, EZR, NDUFS6, MTNR1A, BCL11A, CABLES2, TPTE2, COL7A1, MPDU1, OLIG2, PTPRN2, ADAMDEC1, WNT16, DCLK1, PTDSS2, MRPS33, ZZEF1, TSC1, CLP1, LMO2, ORAI1, SDHC, ZNF425, RWDD4, PABIR3, CNOT11, ZNF605, IFNE, BSG, MALT1, COL1A1, DIP2C, GNG12, GATA1, CHCHD3, TAL2, IDH2, BPGM, AURKA, RASAL1, TPO, UBL4A, TCEA2, CCDC110, SOX18, MBD3, WWC2, CHD4, CNBP, MYT1, SMG7, IFNA6, DDR2, CAP1, NINL, FBXO4, DNAJB8, GUF1, DPP6, KIAA1549, APOE, MUTYH, KIT, PGGHG, PAF1, EIF1AX, IFNA5, CDKN2C, TRIM24, METRNL, SMAD4, ARL2, SLAMF1, HLA-DQA1, CHKB, TPGS1, RAP1GDS1, HRAS, SDHD, TAS2R1, SLC1A2, AGAP2, ACSL6, FLCN, DYNC2I2, HLF, KIF26A, TNFAIP6, COX4I2, ADM2, TMEM88, THAP5, CYP27B1, TREX1, ST3GAL4, FOXA2, SNX32, ARSJ, KDM5A, SHANK3, CAPZA2, MRPL49, TPM2, TMEM97, CNBD1, MYO15B, FIBP, FAS, SLC2A4RG, DHRSX, TMEM139, EIF3E, HCN2, TCF25, THEM4, ZNF628, OR2F2, STMN3, SOHLH2, PATZ1, SCIMP, G6PD, SLC4A2, ACR, NEK8, PRKAG2, PAX2, PIK3R1, TNFRSF14, CYB5D1, UQCRC1, NAB2, PDGFB, SAC3D1, ABL1, CCR10, SDHA, EGFR, PAQR4, WT1, EFNB3, TBC1D26, PRRC2B, IL21R, SMYD4, IFI35, FAM120C, EZH2, ZMYM2, ERRFI1, MYC, TEKT3, HHIPL1, KAT5, UNC13B, ANKRD39, OR4A47, CIMAP1A, ATRIP, ASXL1, EYS, ZC3HAV1L, GOLGA3, DEAF1, SLC38A4, FZD10, RAD21, LZTR1, IRF4, CDRT15, ELL, MRPL36, TCEA1, IL2, RRAS2, GATA2, IFI27, LMF2, MUC7, PDCD6, PRF1, PER1, ERG, DPF2, ERCC5, ESPN, CRTC3, RNF170, TNFRSF17, TAS2R38, RLIM, CLCF1, PRRX1, CLDN24, OSBPL6, GMFG, FAM131B, ODF4, MUC1, TFPT, LRP1B, DNAI7, MITF, CNTROB, ARRDC4, RARA, CDCA5, FOXD4L6, S100A6, SMO, NBN, DCTN1, HTR3B, BIRC2, PTPRC, WDR49, MUC4, ATP5F1D, REL, TPRKB, CCND1, STAT6, RBM43, AGAP1, CD86, SAMD7, SNX2, SLC71A1, MLH1, MELTF, XPA, PCCA, OR5F1, CNTN6, KMT2D, DENND2A, PKP3, FOXD4L5, NEFL, PLXNB2, ZNF492, NLK, RNF207, FRMD8, PDGFRA, OR5K4, GNL3L, RAC1, GLB1L3, ARHGAP5, DTYMK, H3-3A, ING5, CDKN1A, MKRN1, BAG1, C19orf12, PRDM16, BCL2L1, DMD, PGAM5, FAM9A, ZCCHC8, FRMD4A, CHRM2, TRIM47, PXMP2, CHD6, KCNH2, PPP1R14A, CRKL, DPP3, PDLIM3, NPBWR2, JMY, TRAF4, KRTAP10-7, LTO1, GIMAP4, OCLN, REG3A, POLA2, VAT1, AFDN, NIN, CBX3, TMUB1, IGH, MYB, AKT2, BATF2, ADA2, GIMAP5, CLIP1, PSMB4, GIMAP7, ID1, MYOM1, PML, ABL2, HDAC10, KCTD3, PARD3B, CSTF2T, DMRTA1, LRMDA, MIOX, GABRG2, LCK, PIM3, FXR2, FUBP1, OR4A5, GRK2, POLE, JAG2, ALK, ANKRD20A1, RUNX1, ATP6V0A4, EBPL, FANCA, FERD3L, TYRO3, TFDP1, IRX3, NNMT, LCE2A, RPA4, PIP, MAPK8IP2, WFDC10B, CASP5, STAT3, GATA4, ZGPAT, CD4, RREB1, RNF39, QKI, CCDC136, CCNE1, MTPN, CDKN2AIP, HIP1, BSPH1, RBM15, SPDYC, MTA1, KRTAP5-1, RP1L1, MCHR2, PCNX3, TAL1, ERBB3, ECT2L, HELT, PIK3C2B, KDR, PMS2, PLEKHG4B, ERBB2, PDGFA, TLX3, VAT1L, CLIC6, PARD3, MTAP, FBXW7, PEX11G, UHRF1, GALNTL5, RNF145, KRABD3, MC1R, TENT5A, TAS2R60, FRG2B, AKR1E2, LZTS1, GAS7, GOLGA8M, FGF19, C6orf120, CHD3, OR5D13, MAPK12, KIDINS220, CDKN2A, RPN1, CTAGE15, DNAH2, TMEM140, SFPQ, MYD88, SLC13A4, GARIN6, TMEM91, ETV1, S100A2, NQO2, AP5B1, NUB1, INTS4, LRRIQ4, GNAS, MAPK11, ABHD16B, PTPRK, MYL1, TTN, RNF168, OR2A12, TMEM80, TMEM126A, KLHDC9, TPX2, ZNF683, C2CD4C, PCSK7, TUBB8, KCNMB3, MIPOL1, PTPN11, B3GAT1, PRSS27, ARID2, ITK, HSD17B11, SOX17, GIMAP8, YWHAE, WRN, PTN, PPARG, PLA2G4E, NOL9, CBLB, FZD1, KAZN, F12, TVP23A, CYLD, KMT2C, CRELD2, NCOR1, SLC6A19, IFT56, HDAC3, C8orf58, TEKTL1, SELPLG, NLRP6, MED12, DNMT3A, RPTOR, CD79B, TFG, INS, TFEB, FBXO25, ELN, FNBP1, NRXN3, CDRT4, MSH2, SUFU, DLEU7, ZC3H12D, ZNF862, NPTX1, MLLT11, FOXO1, DLG1, TAS2R39, TMCO5A, FANK1, OVOL1, DLG2, TSC2, IRAK1, RBM10, HOXA13, FOXD4L3, SLC35B4, DOT1L, ABI1, NTRK3, SLC35F5, BLM, RB1, FRG1, C1QTNF5, ABCF1, UQCRFS1, SCT, KCNAB3, HNRNPA2B1, SMURF1, BET1L, ASB5, CNTNAP1, TSC22D2, ABTB3, AKAP7, ZNF365, PTTG1IP, CRIP2, ZNF746, OR9Q1, LYRM2, ZNF595, TH, ARID1A, NPAS3, MCL1, DKK2, ETV6, KDM6B, WNT1, HUWE1, HOXC13, SUMF1, XYLT2, DNMT1, BCR, RAD51B, EPHA3, SNTN, NAA20, POLB, P2RX2, TEX22, ING2, NACA, FAT1, PRSS37, C11orf58, KRTAP5-2, MEN1, LIG1, CPM, FAM184B, OR5M3, TMEM176A, PFKP, NTRK1, ITGB4, PEDS1, JAK1, TMEM107, FGF22, PAX8, MSH3, EEF1AKMT3, KCNK7, FUS, DRC11L, SBDS, SMARCE1, BAP1, VDAC3, ACTN2, GRB10, WHR1, TWIST2, SRGAP3, AHRR, VPS50, LTBP3, ARPC2, TEDC1, SLC35F1, TUBG1, TBX22, XPC, OR5L2, TOR3A, PPP2R2A, TERT, HTR5A, RBM12, CIC, IL6ST, AEBP1, OBSCN, RPA1, SYK, ZNF212, C6orf89, TRPV5, NEGR1, RAF1, RSPO2, CNOT3, SPECC1, PGM5, CCDC77, TAF15, EVI2A, KBTBD13, ZNF398, INF2, TMTC1, ZNHIT2, PLA2G1B, CREB3, MIDN, RHOB, BMF, EPS15, COL2A1, PHGR1, ZNF26, GOLPH3L, CDC34, FRMD1, SEZ6L2, SAMD4B, LETM2, DEK, LMNA, PAX3, TRIOBP, PRDM7, LIFR, EDNRB, OR6C76, SIPA1, TMEM60, OLFM1, RBFOX1, STIL, TBL1XR1, POLR1F, NUTM1, ARHGEF2, PKD2, MEX3D, AOC2, LHFPL6, ERC1, TAS2R41, RALGDS, MUC2, SIVA1, BCL7C, MAFB, PLCG1, LRIG1, GGTLC2, ATG9B, SMC3, SVOPL, CDC42EP2, STAB2, ZNF814, PLPP2, OR5W2, PDCD5, SETMAR, IDH1, EZH1, CDK10, TCL1A, CBFB, ENSA, SF3B1, PRKCI, AQP11, SDHB, FIP1L1, CYREN, KLRG2, ZNF783, SMIM24, SLC30A9, SCGB1C1, LRRC57, ZNRD2, LIME1, FANCC, CASP8, ISOC2, ZNF891, ANKRD23, NCOA2, RAB19, CANT1, GPX4, ACY3, OR2A25, PARD6G, ACVR1B, ZNRF3, SMN2, PLXNA4, TBX10, TJP1, WDR86, SEMA3C, CPB2, GBA2, KCNIP4, MSR1, FUT8, ZC3HAV1, LPCAT1, RIC8A, MAJIN, OR4F17, FBF1, MYO5A, SPOP, TUBGCP6, SOX9, SPRYD7, SETBP1, KAT6A, OPRD1, ELF3, RAB24, NFATC1, MAPK10, RNASEH2C, SPART, NKD2, PFN3, THAP4, UBR5, PAX7, RMI2, SREBF1, SUZ12, SSX2, PHYH, OR8K3, SERF1B, NOS3, GPHA2, HOXA9, UNC93B1, MAML3, EMG1, NDRG1, CBLC, LASP1, FGFR3, NONO, ZNF384, ADARB2, TGFBR1, C15orf40, CHSY1, FANCF, CTC1, ZNF276, KLHDC7B, OR7C1, MDM2, LTBP2, HNRNPCL1, GPR174, EWSR1, CCDC6, GOT1L1, NF1, MAP2K1, DDB2, POU5F1, APC, PRRT2, RAB35, ANK1, CEBPA, DSPP, KCNJ5, DPEP1, RINL, TEAD2, NUP214, ALDH3B2, ZDHHC11, TMSB15B, ETFRF1, EP300, ATG4B, AMER1, CHN1, CCDC91, ARHGEF35, ERBB4, AOC3, PRR21, IYD, FMN2, TTLL2, CIBAR2, RCCD1, EXTL2, FEZ2, SLC25A35, DUSP22, IDI2, HBG2, PFAS, PAXIP1, WDCP, INAFM2, GAGE1, SKI, SLC6A13, SLC25A45, FAM149A, KLF5, RANGRF, SS18L1, ZBTB7B, CDK4, USP35, FAM3A, PMS1, MLLT3, SPDYE1, TFRC, ADAM8, ZFP36L1, ZNF282, ZNF512B, YAP1, LRRC14B, THSD4, ZNF598, CARD11, HECTD2, POGZ, FAP, PRCP, ROBO1, AKR1B15, PHF6, POTEM, EFNA5, CENPU, FGFR2, NFATC2, FMN1, CCDC28A, GOLGA8H, ZNF84, ATP2B3, STBD1, PRIMPOL, CSMD1, CDH11, RPL27, NTM, NUP205, PALB2, CA6, PANX2, TMEM37, FTHL17, PCGF2, FOSL1, BRINP3, AKR1C3, MGAM, ANKRD13D, SLC10A3, IDI1, RARS1, CRLF2, PPP6R2, PROS1, GBX1, LRGUK, OR2T4, MAL2, PDGFRB, MAN1A2, RBMX, CALD1, PDK3, SKIL, SEMA5B, SS18, B4GALNT4, TMEM123, GLB1L2, STOX2, RIMOC1, B3GNT6, CIB3, TCAF2, MAF, ZC3H13, EHBP1L1, PBX1, RPL13, RNF126, BCL6, NRF1, HCFC1, CDCA4, FAM20C, GCNT2, AKT1, C11orf65, METTL1, RABEP1, OR11G2, AQP7, IFITM1, BTBD6, NOXA1, BCL9, JUN, SNED1, THEM5, TAS2R3, SYCE3, ARHGEF15, LUC7L2, ERN2, JAM3, WWTR1, SYVN1, FEV, MAX, PRDM2, CFAP300, SLC12A7, S100A4, SNX13, CCN2, TAF5, RASSF7, BTF3L4, AHCTF1, TLE5, PDE11A, NECTIN4, LRP2BP, PRKAR1B, RXRA, ULK2, MYH11, INAVA, TMUB2, SLC45A3, NPHP4, SMYD3, CABP5, PRKRA, DDX10, VPS26B, TRIM58, SRPRA, TRPV6, RAD52, SMARCA4, ROBO2, B2M, C6orf136, MBP, PTPRD, RNF222, COL11A1, CLCN4, CHDH, ASB10, THYN1, NEFM, LRCOL1, SHC2, CREB3L1, SCYL1, CPSF6, DEF8, DUX4, FBRSL1, HSBP1L1, SOX4, CCDC51, TNFRSF6B, VHL, KNDC1, LUZP2, KRTAP4-5, PIK3CA, NFKB2, CIITA, NETO2, ASPDH, FCRL4, ENPP6, MDM4, ZNG1E, CHCHD7, SRXN1, U2AF1, CROCC, CTAGE4, MAGEC1, POTEG, ALOX15B, DGKI, CFL1, IFNA2, ATIC, PLEKHG2, KIF5B, NR4A3, PLCB2, AGAP3, C14orf180, MET, SNX15, ELAVL3, NPL, PRKN, WDR91, KRT4, STMP1, WNK3, PLXNA3, KRTAP5-5, FNDC3B, MYCL, SHBG, ALG12, TBL1X, FBXO11, SMARCD3, ARPC1A, EVI2B, RBFA, TRB, GATA3, GLI3, LRRC56, KCNN3, CASP3, HACD1, PGAP3, RGS7, KEL, RECQL4, BCL9L, FSTL3, FGFR1, EIF2AK4, POTED, RGS9BP, PPP2R5B, NEDD8, ANHX, CDC27, CCND3, TAS2R5, AZI2, LINGO2, CHL1, DRD4, FOXL2, AP1S1, STAT5B, SERPINB10, PCM1, FAM178B, C3orf70, ANKRD11, SOCS1, ACOX1, MAP2K2, CD3G, KANK1, CKLF, SHANK1, SYT8, WBP1, TCF7L2, OPRL1, IRF7, NKX2-1, CUX1, EHD1, VPS45, AP3D1, TET2, ALOXE3, TSPOAP1, EPHB6, ACTR3C, HNRNPM, POM121L12, SLC6A18, CFAP96, AKAP9, AMDHD1, ZNF331, TFE3, EMP2, BUB1B, ELK4, ZNG1A, NT5M, RIOK1, TMBIM4, KDM6A, MID1, SMAD3, ADCK2, UBN2, LPP, ARHGEF5, MPIG6B, PABPC3, RFX5, PACS2, ANKRD63, DHDDS, NSFL1C, SORBS2, MECOM, ZNF286A, CREBBP, S100A3, CACNA1D, KRTAP4-1, CTNNB1, S100A14, JAK2, ATP1B2, PHF8, HACL1, HSPE1, BCL11B, CD79A, BOK, ATP8A2, NUP98, TEAD3, TSHR, CELSR3, GOLGA5, NOTCH1, AKT3, ARHGAP4, C1QB, SLC6A12, TRH, NWD1, MAPK3, GOPC, FANCG, PSMD13, HLA-DRA, OR4D10, RHOA, CCDC18, IFITM5, CHFR, TCERG1, CLTA, BRCA1, TBXAS1, KEAP1, ACVR2A, IFNA1, ZNF804B, ALPG, CNTNAP2, DPPA4, B4GALNT3, CCDC85B, RASA3, SLC9A3, ZMYND11, PARP12, TRRAP, PIGV, SHISA5, WWOX, OMD, GNAQ, KLF6, ADNP2, TFB2M, MLC1, TRA, NSD1, OR8K5, OR6C75, RAMP2, PIK3CB, MLF1, SLC34A1, TTLL8, CYP11B1, FNDC1, BMPR1A, NFKBIA, RBM47, XRCC4, ZNF285, SENP5, FAM174B, UBE3A, NF2, CYP4V2, UCKL1, CD68, NRG1, NCOA3, ZNF804A, BCL2, SOX15, NAIP, NCOR2, BCL3, OSBPL3, CNTNAP3B, COL6A5, EXOC4, SPATA2L, CCDC127, TBX3, NCBP2, NOP53, NLRP14, OR6B1, CEP43, NPM1, KHDC4, ZNF777, IKZF1, MUC5B, PRCC, KAT6B, ACSL1, BCL10, PHC3, SEC62, CRYGN, EML4, TPM3, LCE4A, CBFA2T3, SIK3, ASB16, ARNT, PRSS1, CNTRL, CLEC2L, KRAS, TNFAIP3, OR2A1, TPM4, BRAF, SPRN, LCP1, PTEN, ETV5, RHOQ, MSI2, GBE1, TNRC18, EXOC3, KCNRG, CTAGE6, SDC4, AKR1B1, TINAG, BRF1, DDIT3, NAPSA, FLRT3, WWC3, CARS1, PLXNB1, ZNF10, COIL, NAT8, ZFPL1, PLEKHO1, FOXD4, LKAAEAR1, JAK3, MAP3K1, LAPTM4B, H3-3B, URAD, ADAM7, ANKRD36, NBPF15, RHPN2, GPRIN1, HS3ST3B1, RPTN, ATR, TSKS, CNTN4, CBARP, IL7R, ARHGEF12, FOXA1, ARAP3, TEKT4, TPR, CHPF2, MSN, COL4A5, TSPAN4, CDC42EP1, TRAF7, TET1, THBS1, ADSS1, SSBP1, KNL1, ZNF786, ZNF517, NSD3, DOCK8, NUP93, TGFBR2, GTF2H2C, MTOR, PPFIBP1, DNM2, MYH9, TP53, SLC20A2, FCGR2B, GLTPD2, SLC37A3, ITGAV, SNRNP70, GPR132, IFNA13, P2RY8, ARSA, STRA8, PCGF1, RGS14, HLA-B, NCK1, PMM2, HLA-A, ABCF2, PDX1, CMKLR1, FAM89B, OR2A7, CDH18, TCAF1, HMGA1, AGBL3, TAS2R4, CYLC1, PACRG, COX6C, DISP2, PWWP2A, CD274, CPNE7, IVL, TRIM27, SMARCB1, TUBD1, GPR160, IFNA8, IGSF9B, KRTAP4-7, CDKN2B, NOL7, F11, GPR141, SMAD2, MPL, TOP1, CHD5, FAM180A, C2orf81, MSH6, ERCC2, EGR1, PALM2AKAP2, AGTR1, ADAM29, OR4F21, INO80E, RHOH, UBE3C, FOXP1, FBXW10B, RBPJL, RTEL1, MTDH, MSX1, SLC34A2, SLC26A6, ARHGAP24, CAMTA2, SMC1A, ASXL2, ATXN3L, FLT3, REPIN1, FASTK, SDHAF2, RIPK4, LMNTD2, SCRT1, KLKB1, CATSPERG, BCL7A, ZNF268, CCND2, TRIP11, STC1, PRPF6, ZNF467, ARFRP1, SPOPL, STK25, RHEB, DMKN, ABCB8, SLC39A2, S100A16, AHR, ZRSR2, AKR1C1, CIMAP1B, NECTIN1, TM7SF2, H3C2, VDR, ALOX12B, SYCE1, XRCC2, RSPO3, ITM2B, PDCD1, ATP6V0E2, PLEKHA6, KCNAB2, KCTD1, BRIP1, HOXC11, TBC1D12, CTCF, FAM110C, PPT1, JPH4, USP6, NSMCE3, LETMD1, PFKFB4, PIGX, SPIRE2, KLK2, EPHA1, VAMP2, AFF4, TRMT10C, NCAPD3, NUTM2B, NCAPH2, ENTREP2, DCAF11, ZNF280A, SLC35D4, ACKR3, PICALM, CRTC1, KMT2A, OR6V1, RBM38, NCOA4, KLF4, CDC42BPG, GOLGA6L6, TMEM130, PCBP1, PLGRKT, SAMD10, KTN1, AR, CUL3, TRIM13, OR2A14, BAX, OMG, ZMIZ2, MARK4, WBP2, MOV10L1, ZBTB44, FSTL5, H4C9, OR2M3, TMX3, SLC27A4, ACSL3, GOT1, SLC6A3, APBA2, ATP6V1B1, CHMP1A, GALNT11, PABPC1, CCDC9B, RPL22, OR2A5, TYMP, HTR2A, MLLT10, TMEM89, GIMAP1, TRAPPC1, AVL9, FLI1, SLC6A7, MAML2, PPP2R5C, CTSW, MIER2, SH3GL1, NOM1, SH2B3, RPL5, TMEM121, SARM1, MUS81, HMGN2, WRAP53, CDX2, ALB, ZYX, KIR2DL3, VGLL4, FOXQ1, ZFHX3, PDE9A, EIF4A1, DCST1, DNAJC5, AGK, TMEM187, P2RY13, OR4C16, LMAN1, CCDC97, LMTK1, TRIML2, PLD4, IL17D, NUMA1, TPTE, PANK2, AJAP1
Column: 13073_2015_226_MOESM4_ESM.xlsx-Genes-Gene

Genes (525): FANCE, NFATC2, PTPN11, KMT2D, TBL1XR1, PBX1, SETBP1, JAK3, ERC1, HOXC13, PLAG1, TRAF7, SSX2, CREB3L1, PDGFB, SFPQ, FSTL3, NUMA1, ROS1, TCEA1, BCL3, SEPTIN5, HMGA2, PTPRK, IDH2, KDM5C, ELF4, CASP8, VHL, RPN1, LASP1, TRIP11, MYH9, LMO2, NCOA4, PIK3CA, FOXO1, IL7R, NCOA1, SHTN1, KNL1, SLC34A2, ATRX, CHEK2, TCL1A, KTN1, TRIM33, PDE4DIP, MAML2, SUFU, RANBP17, FANCA, ASPSCR1, NIN, KDSR, EGFR, FH, AFF3, CBLB, CD79B, BMPR1A, NSD2, PLCG1, CLP1, YWHAE, ALDH2, BAP1, CDH1, TCF3, MED12, SMAD4, ARHGEF12, CDC73, TLX3, SS18L1, ABI1, FBXW7, REL, SMARCA4, CALR, MYC, RPL5, CTNNB1, NF1, TAL2, AKT2, SET, COL2A1, MSH2, ATM, MUC1, DUX4, SRSF3, POU5F1, ELN, GPHN, ELK4, MYH11, TRIM24, NOTCH2, XPO1, EZR, BRIP1, VTI1A, FANCC, MNX1, CEBPA, MRTFA, DDX6, TAL1, MAFB, ALK, DCTN1, PMS2, SNX29, BRD4, TNFRSF14, UBR5, TOP1, AFF1, OMD, GNAQ, PML, TSC2, FOXL2, CAMTA1, CDK6, CCND2, PHF6, SDHD, NPM1, ATP1A1, NUTM2A, FGFR1, WIF1, ARNT, EZH2, ATP2B3, SF3B1, LPP, FOXO4, SH3GL1, FGFR3, LMNA, MLLT6, CREB1, WDCP, KIT, STAT5B, PRF1, ATF1, ERG, MYO5A, RET, NSD3, CHIC2, PAX3, DDIT3, MSN, CSF3R, SBDS, PIK3R1, CACNA1D, RAD51B, PALB2, FLI1, ATIC, STAG2, TRB, GNAS, LHFPL6, H3-3B, RBM15, PAX7, RECQL4, SSX4, PSIP1, HNRNPA2B1, NT5C2, MTCP1, NR4A3, POU2AF1, HMGA1, DICER1, TRRAP, CREB3L2, CYLD, MLLT1, FAS, EXT1, PMS1, FANCG, TTL, SOX2, HOOK3, KLF6, PDGFRB, PPARG, NUP214, RABEP1, NF2, PATZ1, ERBB2, TSC1, EXT2, PWWP2A, ERCC2, PRKAR1A, SDHAF2, CARS1, ETV4, PTPRB, TET1, MLH1, KRAS, MLF1, SOCS1, RUNX1T1, DAXX, PHOX2B, CBL, ARID2, ABL2, U2AF1, BTG1, TCF12, GATA1, PTEN, MDM2, TENT5C, NUTM1, PCSK7, NTRK1, CANT1, BLM, ACSL6, MAX, SSX1, FUBP1, NUTM2B, SH2B3, ZNF384, FIP1L1, TNFRSF17, USP6, MSI2, CLTCL1, NUP98, PICALM, DDX5, IL2, CNOT3, SLC45A3, FOXA1, EIF4A2, MAP2K4, CCNE1, ZMYM2, RARA, ZRSR2, FHIT, TMPRSS2, EBF1, KLK2, CREBBP, ETV6, MYD88, TET2, MYCN, NFKB2, ZNF331, ZCCHC8, CCND3, TERT, KDR, TSHR, POT1, ERCC4, GAS7, NCOA2, RALGDS, TAF15, HOXC11, BRCA1, PTPRC, PPFIBP1, CUX1, MLLT11, CHCHD7, CDK12, FANCD2, ECT2L, FEV, EML4, IGL, AFDN, PPP2R1A, IKZF1, RSPO2, PAFAH1B2, SMARCB1, RMI2, NRAS, LCK, TRIM27, PRDM16, CIC, HSP90AB1, H3-3A, HEY1, CRTC3, BCL9, CCDC6, TRD, BCR, PAX8, EPS15, CEP89, HOXD13, SETD2, WWTR1, TPM4, SS18, CRTC1, GMPS, HOXA11, MN1, KDM6A, SUZ12, RUNX1, KLF4, WAS, DDX10, TFRC, SRSF2, COX6C, FOXP1, SDC4, MITF, TFEB, PAX5, CLTC, SPECC1, FGFR2, KIAA1549, TFE3, CBFA2T3, PRRX1, ARHGAP26, FOXO3, CARD11, BCL10, NKX2-1, CCND1, MYCL, MLLT10, ACKR3, IRF4, RAD21, ERCC5, GATA2, OLIG2, CHN1, WRN, MSH6, MECOM, SDHC, IDH1, ITK, MPL, ARID1A, RNF43, IL21R, HOXA13, FCGR2B, MDM4, HSP90AA1, HNF1A, BRD3, BCOR, CD79A, LRIG3, EWSR1, HOXD11, AXIN1, RPL22, LIFR, HIP1, MEN1, APC, ACSL3, GOLGA5, FANCF, FBXO11, MALT1, RB1, MLLT3, NFE2L2, STAT6, TCF7L2, PTCH1, AKAP9, BRAF, FNBP1, PRCC, CCNB1IP1, JAK2, PDGFRA, DDB2, SMARCE1, BCL2, NTRK3, WT1, KMT2C, CRLF2, LYL1, AKT1, THRAP3, AMER1, BRCA2, DNMT3A, MAP2K1, CDK4, NAB2, HLA-A, MAP2K2, ETV5, H3C2, XPC, TPM3, COL1A1, NRG1, KCNJ5, LCP1, TLX1, ASXL1, MUTYH, P2RY8, SDHB, CDKN2C, RNF213, BCL7A, MYB, PRDM1, DNM2, RAC1, PCM1, SRGAP3, BIRC3, ZNF521, PBRM1, JAZF1, GPC3, CD74, KDM5A, GATA3, GOPC, DEK, JUN, CIITA, CNBP, PER1, BUB1B, KIF5B, FUS, HLF, XPA, NDRG1, CEP43, CBLC, STAT3, FCRL4, ETV1, CLIP1, TFPT, IGK, TNFAIP3, BCL6, TPR, H4C9, HRAS, IL6ST, CDX2, NACA, ELL, ABL1, NFIB, CD274, RSPO3, NOTCH1, FLT3, CDH11, RHOH, EIF3E, NONO, EP300, PIM1, CDKN2A, BCL11B, NSD1, MET, LSM14A, STK11, LMO1, KAT6A, CBFB, RPL10, TP53, TRA, HOXA9, MAF, SYK, GNA11, RAP1GDS1, BCL11A, SMO, ERCC3, PDCD1LG2, RAF1, ZBTB16, JAK1, HERPUD1, TFG, KAT6B, KMT2A
Column: 13073_2015_226_MOESM2_ESM.xlsx-COSMIC-Gene_Symbol

Genes (134): RHEB, CREBBP, FGFR3, ERG, KRAS, FBXW7, ZNRF3, FGFR2, STK11, SMARCB1, HRAS, SYK, IGF1R, MLH1, FLT3, BRD3, JAK3, CRKL, CDK12, CTNNB1, MCL1, NKX2-1, RET, AR, EZH2, ALK, TSC2, MDM4, ETV1, PIK3R1, MYC, PDGFRA, JAK2, NFKBIA, CDKN1B, CCNE1, PIK3CB, FGFR1, MED12, TMPRSS2, CDH1, VHL, CCND3, NPM1, XPO1, ATM, RAB35, NTRK3, MITF, FLCN, TP53, BAP1, ERBB4, CDK4, GNAQ, SMO, ETV6, ERRFI1, RSPO2, EWSR1, SMARCA4, SMAD2, MAPK1, ABL1, CCND2, APC, NF2, AKT1, MAPK3, MAP2K4, BRD2, DDR2, GNA11, IDH1, ARAF, EGFR, KDR, TET2, PIK3CA, CEBPA, DNMT3A, CDKN2B, BRD4, ROS1, KMT2A, CCND1, IDH2, MAP2K1, NOTCH2, TSC1, RNF43, AKT2, ERCC2, BCL2, PDGFRB, MDM2, MEN1, ERBB3, RUNX1, RB1, MAP2K2, NF1, ETV5, AURKA, MTOR, KIT, PTCH1, ASXL1, MPL, NOTCH1, CDK6, BRCA1, MSH6, EPHA3, GNAS, ETV4, BRAF, WT1, MET, MAP3K1, PTEN, ESR1, CDKN1A, MSH2, NRAS, SMAD4, RAF1, AKT3, BRCA2, CDKN2A, ERBB2, MYD88, ATR, RARA
Column: 13073_2015_226_MOESM2_ESM.xlsx-Target-https_www_broadinstitute_org_cancer_cga_target

Paper: PMC4624593
